Paper: PMC8801492 (part 2 of 2)
Gene lists read by software from the paper's tables and supplementary files (Rummagene). Names were converted to human gene symbols, whatever the organism studied; row order is not kept.

Column: fonc-11-788778.nxml--Gene_target
Caption: JAK inhibitor. In addition, FDA-approved drugs targeted for lung metastasis-related IRGs were listed ( **Table 2**)  FDA-approved drugs targeted for lung metastasis-related IRGsAKT1AREnobosarmEGFRMETPTGS2
Genes (5): AKT1, AR, EGFR, MET, PTGS2

Column: DataSheet_6.xlsx-DEG_mutation_lung_metastasis-Table_S6_Differentially_mutated_genes_between_the_no_metastasis_group_and_the_lung_metastasis_group
Caption: genes were significantly mutated highly in the lung metastasis group ( Figure 2D and **Supplementary Table 6**)  Click here for additional data file
Genes (9): CHD6, ERBB3, FLG2, FMN2, MDN1, NALCN, PCNX2, TP53, WDR17

Column: DataSheet_6.xlsx-DEG_mutation_mast_cell-Table_S5_Differentially_mutated_genes_between_the_high-and_low-mast_cell_groups
Caption: genes were significantly mutated highly in the lung metastasis group ( Figure 2D and **Supplementary Table 6**)  Click here for additional data file
Genes (22): AKAP9, ATRX, BCOR, CACNA1B, CDH1, CFAP44, EIF2AK4, FOXA1, GON4L, LAMA2, MAGEC3, MAP3K1, MBD6, NAV3, NOTCH4, PAPPA2, PCARE, PIK3CA, PRUNE2, RYR3, SLIT2, TP53

Column: DataSheet_4.xlsx-Sheet2-Table_S4_Differentially_expressed_genes_with_a_p-value_0_05_between_the_no_metastasis_group_and_the_lung_metastasis_group_in_the_GSE2603_cohort
Caption: mRNAs (DEmRNAs) were found using the ‘LIMMA’ package of R (24)(LIMMA, RRID: SCR_010943) ( **Supplementary Table 4**)  Click here for additional data file
Genes (2049): AAMP, ABCA3, ABCA6, ABCA8, ABCB1, ABCB6, ABCB8, ABCC10, ABCF2, ABCG1, ABHD14A, ABHD6, ABI1, ACACB, ACADSB, ACIN1, ACKR1, ACO1, ACO2, ACOT13, ACOT9, ACOX2, ACP6, ACSL1, ACSL4, ACTL7A, ACTN3, ACTR3, ADAMTS5, ADCY6, ADGRB2, ADGRL1, ADH5, ADH6, ADIRF, ADM, ADNP, ADORA2B, ADSL, AGA, AGBL5, AGPAT4, AGR2, AGTR1, AHNAK, AHNAK2, AIRE, AK2, AKAP8, AKAP9, AKR1A1, AKR1B1, AKR1C1, AKR7A3, ALAD, ALCAM, ALDH1A3, ALDH2, ALDOC, ALG11, ALG3, ALK, ALKBH1, ALOX5AP, ALPL, AMACR, AMD1, AMIGO2, AMPD2, ANAPC1, ANAPC13, ANAPC15, ANAPC2, ANGPT2, ANGPTL4, ANKH, ANKRA2, ANO1, ANTKMT, ANXA1, ANXA2, ANXA4, ANXA5, ANXA8, ANXA9, AP1G2, AP1M2, AP2B1, AP2M1, APBB2, APBB3, APEH, APOBEC3B, APOL3, APOO, APPBP2, AQP5, AQP9, AR, ARAP1, AREG, ARF3, ARFGAP3, ARFIP2, ARHGAP15, ARHGAP33, ARHGAP35, ARHGAP4, ARHGAP6, ARHGAP8, ARHGEF10L, ARHGEF11, ARHGEF17, ARHGEF26, ARHGEF7, ARL4C, ARL6IP4, ARPC2, ARPC5, ASB7, ASB8, ASCL1, ASPSCR1, ATF6B, ATG12, ATG14, ATG5, ATIC, ATM, ATOH1, ATP11A, ATP13A1, ATP1A1, ATP2A3, ATP2C1, ATP2C2, ATP5F1C, ATP5MC3, ATP5MG, ATP6V0E1, ATP6V1A, ATP6V1B2, ATP6V1D, ATP7A, ATP7B, ATPAF2, AZGP1, AZU1, B4GALT5, BACE2, BAG1, BAG2, BAHD1, BATF, BBLN, BBOF1, BBOX1, BBS1, BBS9, BCAM, BCAS4, BCAT1, BCAT2, BCL11A, BCL2, BCL2A1, BCL3, BCL7A, BCL9, BECN1, BEX4, BFSP2, BHLHE40, BICD2, BIK, BIRC2, BLNK, BLOC1S1, BMERB1, BMPR1B, BNIP3, BPGM, BRD2, BRD3, BRD8, BRWD1, BSDC1, BSPRY, BTBD3, BTG2, BTG3, BTRC, BUB1, BYSL, C1GALT1, C1orf115, C4A, C5orf15, CA12, CA14, CA7, CA9, CACFD1, CACNA1D, CACNA1E, CACNA2D2, CACNB3, CACNG4, CADPS2, CALB2, CALD1, CALML4, CALU, CAMK1D, CAMK2B, CAMSAP2, CANT1, CAP2, CAPN10, CAPN15, CARD14, CARD8, CASP6, CASQ2, CAT, CAV1, CAV2, CAVIN3, CBFA2T3, CBR1, CBR4, CBX4, CBX5, CBX7, CCDC102B, CCDC170, CCDC28B, CCL13, CCL18, CCL19, CCNB1IP1, CCNB2, CCNC, CCND1, CCNG2, CCNO, CCP110, CCR1, CCR4, CCT4, CD14, CD151, CD163, CD1A, CD2, CD2BP2, CD33, CD3D, CD44, CD59, CD7, CD74, CD79A, CD8A, CD8B, CD9, CD99, CDC25B, CDC42BPB, CDC50B, CDC5L, CDK10, CDK14, CDK17, CDK20, CDK2AP2, CDK4, CDK5RAP3, CDK8, CDK9, CDKN1B, CEACAM6, CEBPB, CEBPZ, CELSR2, CEMIP, CEND1, CEP15, CEP162, CEP170, CEP170B, CEP290, CEP85, CERK, CERS2, CERS4, CERS6, CFAP20, CFAP298, CFAP44, CFB, CFD, CHAD, CHD1L, CHD3, CHD8, CHI3L1, CHI3L2, CHMP2A, CHMP4A, CHRD, CHRDL1, CIITA, CILP, CIRBP, CISD1, CISH, CKS2, CLASRP, CLBA1, CLDN1, CLDN3, CLDN7, CLEC2D, CLEC3B, CLGN, CLIC4, CLPB, CLPTM1, CLSTN2, CLSTN3, CLTA, CMC2, CMC4, CMPK1, CNKSR1, CNNM3, CNNM4, CNOT2, CNPY3, CNR2, CNTNAP2, CNTRL, COL4A5, COLGALT1, COMMD4, COPE, COPG1, COPS7B, COQ3, COQ4, COQ7, CORIN, CORO1C, CORO2B, CORO7, COTL1, COX4I1, COX6A1, COX6C, COX7A2L, COX7B, COXFA4L2, CPB1, CPSF7, CRABP2, CREB3L2, CREB5, CREBBP, CREG1, CREM, CRIP1, CRIP2, CRNKL1, CRYAB, CRYL1, CSF3R, CSGALNACT1, CSH1, CSNK2A1, CSRNP2, CSRP2, CST1, CST2, CST4, CSTA, CSTB, CTBP1, CTCF, CTDSP1, CTPS1, CTR9, CTRB1, CTSA, CTSB, CTSC, CTSE, CTSL, CTSO, CTSW, CUEDC2, CUL1, CXCL1, CXCL12, CXCL14, CXCL6, CXCL8, CXCL9, CYB561, CYB5A, CYCS, CYFIP2, CYP19A1, CYP26B1, CYP2B6, CYP4B1, CYRIA, CYTH2, DAG1, DARS1, DBNDD2, DCAF11, DCAF8, DCPH1, DCUN1D4, DCXR, DDIT3, DDIT4, DDR1, DDX1, DDX42, DDX5, DDX60, DEAF1, DEF8, DENND2D, DEPTOR, DESI1, DESI2, DGKB, DGKD, DGLUCY, DHCR24, DHDDS, DHRS12, DHRS2, DHX29, DHX30, DHX58, DIAPH2, DIAPH3, DIDO1, DIMT1, DIO1, DIP2C, DIPK2B, DKC1, DLAT, DLG1, DLG5, DLGAP4, DMD, DMPK, DNAH7, DNAJB4, DNAJC12, DNAJC17, DNAJC8, DNALI1, DNASE1L2, DNASE2B, DNM1L, DNMBP, DNPEP, DNPH1, DOC2A, DOCK6, DOK5, DOP1B, DPH1, DPP4, DPYSL3, DRC9, DSC2, DSE, DUSP2, DUSP4, DUSP5, DUSP7, DUX1, DYRK1A, DZANK1, DZIP1, EAPP, EBI3, ECHDC2, ECHDC3, ECHS1, ECI1, EEF1AKMT3, EEF1D, EEIG1, EFHC1, EFHD1, EFHD2, EFR3A, EGFL7, EGFR, EGLN1, EGLN2, EGR2, EGR3, EIF1B, EIF2AK1, EIF3B, EIF3D, EIF3H, EIF3M, EIF4E2, EIF4EBP1, ELAPOR1, ELF2, ELF4, ELF5, ELL3, ELOB, ELOVL2, ELOVL5, EMC8, EML4, EMP1, EMP2, EN1, EN2, ENO1, ENOX2, ENPEP, ENSA, ENTPD5, EP400, EPB41L1, EPCAM, EPHA2, EPHX2, EPN3, EPOR, EPS8L1, EPS8L2, ERAL1, ERBB3, ERBB4, ERI2, ERO1A, ESPN, ESR1, ESRP1, ESRP2, ETS2, EVA1B, EVL, EVPL, EWSR1, EXD2, EXOC5, EXOSC7, EXT2, EXTL1, F2RL1, F7, FA2H, FAAH, FABP5, FADS3, FAM110B, FAM111A, FAM13B, FAM162A, FAM163A, FAM171A1, FAM174B, FAM174C, FAM193A, FAM193B, FAM3C, FAN1, FARP2, FARS2, FASN, FASTKD1, FAT1, FBP1, FBXL4, FBXL6, FBXL7, FBXL8, FBXO9, FBXW2, FBXW4, FCGR2A, FCGR3B, FCMR, FERRY3, FEZ1, FHL3, FIBP, FKBP14, FKBP4, FLII, FLOT2, FMO5, FNDC3B, FNDC4, FOXA1, FOXC1, FOXC2, FOXE1, FOXRED2, FPGS, FRAT1, FRMD1, FRY, FRYL, FRZB, FSCN1, FTL, FUT8, FUZ, FXR1, FXYD3, FXYD5, FYCO1, G0S2, GABRE, GAD2, GADD45G, GAK, GALNS, GALNT10, GALNT6, GALNT7, GAMT, GAPDH, GAS2L1, GATA1, GATA3, GATA6, GATD3, GBE1, GBF1, GCLM, GCNT1, GCNT2, GDI2, GDPD3, GFER, GFI1, GFOD1, GFPT1, GFPT2, GFRA1, GFUS, GGA1, GGPS1, GID4, GIN1, GINS3, GIT2, GJA8, GJB1, GLE1, GLIPR1, GLRX3, GLS2, GLUD1, GNAI1, GNAI3, GNB1, GNB1L, GNRHR, GOLGA4, GOLGA7, GOLGB1, GOLT1B, GORASP2, GP9, GPD1L, GPI, GPM6B, GPNMB, GPR75, GPR87, GPRC5A, GPRC5C, GPRIN2, GPX4, GPX7, GRB10, GREB1, GREM2, GRINA, GRK3, GRPR, GRTP1, GSAP, GSDMD, GSE1, GSTA1, GSTM3, GSTP1, GSTZ1, GTF2E2, GTF2IRD2B, GTF3C1, GTF3C3, GTPBP2, GUCA2B, GUF1, GZMK, GZMM, H1-10, H2AC18, H2AJ, H2AZ1, H2BC21, H2BC5, H4C13, HADHA, HAGH, HAPLN1, HARS2, HAUS3, HAUS7, HAVCR1, HBEGF, HBS1L, HCCS, HCFC1R1, HCRTR2, HDAC1, HDAC6, HDAC7, HDGFL3, HDHD3, HEBP2, HECA, HECTD4, HERC2, HES2, HEXIM1, HGD, HGH1, HHAT, HIF1A, HILPDA, HIP1R, HK3, HLX, HMGN1, HMGXB3, HMOX1, HNRNPF, HNRNPH1, HNRNPUL1, HOMER3, HOPX, HOXA1, HOXA10, HOXB1, HOXB2, HOXB7, HOXC6, HP1BP3, HPCAL1, HPN, HPRT1, HPX, HRAS, HRH1, HSD11B1, HSD17B12, HSD17B4, HSD17B8, HSP90B1, HSPB8, HTATIP2, HTN3, HTR1E, HUS1, HYI, IARS1, ICOS, IDH1, IDH3A, IDH3G, IDUA, IER2, IFI16, IFI30, IFI35, IFNGR1, IFRD1, IFT46, IFT70A, IFT88, IGF2BP3, IGFALS, IGFBP1, IGFBP2, IGFBP3, IGFBP4, IHH, IKBKB, IL15, IL18RAP, IL1R2, IL1RAP, IL2RA, IL3, IL5, IL6R, IL6ST, ILKAP, IMMT, IMPA2, IMPDH2, INPP4B, INPP5J, INPPL1, INSIG2, INSM1, INTS3, INVS, IPO4, IRAK1, IRF7, IRGQ, IRS1, IRX5, ISLR, ISOC1, ISYNA1, ITCH, ITGA3, ITGA5, ITGB1, ITGB1BP1, ITGB3, ITGBL1, ITIH4, ITM2A, ITPK1, ITPR1, IVNS1ABP, JCHAIN, JHY, JMJD6, JMJD7, JOSD1, JRKL, JUNB, JUND, JUP, KANK2, KANSL1L, KAT6B, KAT7, KAT8, KATNIP, KCMF1, KCNIP2, KCNJ15, KCNJ3, KCNJ9, KCNK12, KCNK15, KCTD13, KCTD14, KCTD2, KCTD3, KDELR2, KDELR3, KDM3A, KDM3B, KDM4B, KDM4C, KDM6B, KEAP1, KHDC1L, KIAA0040, KIAA0232, KIAA0753, KIAA0930, KIDINS220, KIF13B, KIF22, KIF26B, KIF2C, KIFC3, KIN, KLF11, KLF2, KLHDC3, KLHDC8A, KLHL21, KLHL26, KLHL7, KLK15, KLRG1, KNOP1, KPNA3, KPNA4, KRT16, KRT18, KRT19, KRT20, KRT6A, KRT6B, KRT8, LAMA5, LAMC1, LAMP2, LAMP5, LAMTOR5, LAPTM4B, LARP6, LBP, LCMT1, LCMT2, LCP1, LDB1, LDHB, LGALS1, LGALS7, LGALS8, LGALSL, LGMN, LHFPL2, LIG1, LIMS1, LIPG, LLGL2, LMAN1, LMNA, LOC100652777, LOX, LOXL1, LOXL2, LPAR6, LPIN1, LPP, LRBA, LRCH4, LRIG1, LRP10, LRP12, LRP8, LRRC17, LRRC23, LRRC31, LRRC37A3, LRRC8E, LSAMP, LSP1, LSR, LTBP1, LTBP3, LUC7L, LUC7L3, LY6D, LYN, LYRM9, LZTFL1, LZTR1, M6PR, MADD, MAGEA12, MAGEA9, MAGED1, MAGED2, MAGT1, MAK16, MALL, MALT1, MAML1, MAN2B2, MAN2C1, MANSC1, MAP1B, MAP1LC3B, MAP2K1, MAP3K10, MAP3K12, MAP3K2, MAP4K1, MAP4K4, MAP7D3, MAPK1, MAPK12, MAPRE1, MAPRE2, MAPT, MARCKS, MARCKSL1, MARCO, MAST4, MATCAP2, MATN3, MAU2, MAZ, MBNL1, MBNL3, MCCC2, MCF2, MCF2L, MCM3AP, MCM6, MCRS1, MCTS1, MDH1, MDH2, ME1, ME2, ME3, MEAK7, MECOM, MECR, MED17, MEF2A, MEGF9, MERTK, MET, METRN, METTL25B, METTL3, MFSD1, MGAT2, MGRN1, MICALL1, MICALL2, MICU2, MID1, MINDY1, MINK1, MISP, MKLN1, MKS1, MLLT10, MLLT3, MLPH, MLXIP, MMP1, MMP11, MMP12, MMP7, MMS19, MNT, MOSPD1, MOSPD2, MPDU1, MPG, MPHOSPH8, MPP1, MPP2, MPZL2, MRAS, MREG, MRFAP1L1, MRM1, MRNIP, MRPL20, MRPL57, MRPS12, MRPS30, MRTFB, MS4A2, MSH3, MSL1, MSL3, MSLN, MSN, MST1R, MTCH1, MTCL2, MTG1, MTIF2, MTMR1, MTMR2, MTPAP, MUC1, MYB, MYD88, MYL12A, MYL5, MYLIP, MYLK3, MYO10, MYO15B, MYO1C, MYO5C, MYO6, MYOG, NAA60, NAB2, NAGA, NAIP, NAMPT, NAP1L4, NAPA, NAPG, NAT1, NAV3, NBEA, NBEAL2, NCAPG, NCK1, NCOR1, NDEL1, NDFIP1, NDN, NDRG1, NDST1, NDST2, NDUFA1, NDUFA2, NDUFA3, NDUFA6, NDUFAF1, NDUFAF4, NDUFAF5, NDUFAF7, NDUFB2, NDUFB3, NDUFB5, NDUFC1, NDUFS1, NDUFS5, NEBL, NECAB3, NECAP2, NEK11, NEK4, NELL2, NEUROD2, NFATC1, NFATC2IP, NFATC4, NFE2L3, NFIB, NFIC, NFIL3, NHERF1, NHLH1, NINJ1, NKAIN1, NLGN4X, NMB, NMD3, NME3, NME5, NMT1, NOVA1, NOVA2, NPC1, NPC2, NPDC1, NPFFR1, NPIPA1, NPL, NPRL2, NPRL3, NPTX2, NPY1R, NQO2, NR0B2, NR2E3, NR4A1, NR4A2, NRAS, NRBF2, NREP, NRG1, NRIP1, NRP1, NRP2, NSDHL, NT5C2, NUBPL, NUCB2, NUDC, NUMA1, NUP155, NUP210, NUP62CL, NUS1, NXN, NXPE3, NXPE4, ODAM, ODC1, OGFRL1, OLFM1, OPN3, OPTN, OR10H3, OSER1, OSGIN2, OSMR, OSTM1, OTUD3, OTUD7B, OVGP1, OXCT1, OXLD1, OXSR1, P2RY2, P3H1, P4HA1, P4HTM, PABPN1, PAFAH1B3, PAGR1, PAIP1, PAK1IP1, PAK4, PALM, PAM, PAM16, PANK2, PANX1, PAPOLA, PAPSS1, PAQR6, PARD3, PARD6A, PARL, PARP3, PARVB, PATJ, PATZ1, PBLD, PBX1, PBX3, PCF11, PCGF2, PCGF3, PCOLCE2, PCP4, PCSK6, PCYOX1L, PCYT1A, PDE6G, PDE8A, PDGFB, PDHA1, PDHX, PDIA6, PDK1, PDSS1, PDZK1, PEBP1, PELO, PER2, PEX11A, PEX12, PFDN2, PFKFB2, PFKM, PFKP, PGAM1, PGAM2, PGAP2, PGBD5, PGC, PGD, PGF, PGGHG, PGK1, PGLS, PGM1, PGM3, PGR, PHACTR1, PHGDH, PHKG2, PHLDA1, PHOX2A, PHYH, PID1, PIDD1, PIERCE1, PIGA, PIGB, PIGF, PIGG, PIGO, PIGQ, PIH1D1, PIK3C2B, PIK3CA, PIK3CB, PIM1, PINLYP, PIP, PIP4K2B, PIR, PITRM1, PJA1, PLA1A, PLA2G2D, PLA2G4A, PLA2G6, PLAAT1, PLAAT3, PLAAT4, PLAT, PLAUR, PLCG2, PLEKHA6, PLEKHF2, PLEKHM2, PLIN1, PLIN2, PLK2, PLK3, PLOD1, PLOD2, PLOD3, PLP1, PLS1, PLS3, PLTP, PLXDC1, PLXNB1, PNKP, PNP, PNPLA2, PNRC1, PNRC2, PODXL, POGLUT2, POLE, POLL, POLM, POLR1C, POLR1E, POLR2A, POLR2D, POLR2F, POLR2L, POLR3C, POLR3D, POLR3G, POPDC3, POR, PPARGC1A, PPDPF, PPFIA4, PPIE, PPP1CB, PPP1R13B, PPP2R3A, PPP2R3C, PPP2R5B, PPP6R2, PPRC1, PRDM13, PRDM16, PRDX4, PRICKLE4, PRKAA1, PRKAB1, PRKAB2, PRKAR2B, PRKCD, PRKD2, PRKD3, PRL, PRLR, PRNP, PRORP, PRPS2, PRR14, PRR15L, PRRC2B, PRRG1, PRSS21, PRSS50, PRSS8, PRUNE2, PSAT1, PSD4, PSMC1, PSMD14, PSMD2, PSMD7, PSME4, PSMG1, PSPC1, PSPH, PTEN, PTGDR2, PTGFR, PTGS1, PTGS2, PTH2R, PTK6, PTOV1, PTPN12, PTPN13, PTPN14, PTPN3, PTPRCAP, PTPRF, PTPRN2, PTPRR, PTPRT, PTPRZ1, PTS, PTTG1IP, PUM3, PVRIG, PXDC1, PYCARD, PYCR3, PYGL, QPCT, QRICH1, QRSL1, QSER1, QTMAN, QTRT1, R3HCC1, RAB11B, RAB11FIP1, RAB11FIP3, RAB17, RAB1A, RAB1B, RAB25, RAB26, RAB29, RAB33B, RAB36, RAB5B, RAB5IF, RAB6A, RAB6B, RAB7A, RAB8B, RAB9A, RABEP1, RAD1, RAD9A, RAG1, RAI14, RAI2, RALA, RALB, RALGAPA1, RALGDS, RALGPS1, RALGPS2, RAMP2, RAMP3, RAP2B, RAPGEF3, RAPGEF6, RAPGEFL1, RARA, RASGRP1, RASSF7, RBBP4, RBFOX2, RBM23, RBM3, RBM42, RBM47, RBM48, RBM4B, RBM5, RBM6, RBM7, RBMS1, RBX1, RC3H1, RCAN1, RCN1, RCN3, RET, RETN, RETREG1, RETREG2, RETREG3, REXO2, RGL2, RGPD3, RGS11, RGS12, RGS4, RHBDF1, RHCE, RHEX, RHOB, RHOH, RHOQ, RIMS3, RIOK3, RIOX1, RIT1, RLN2, RMDN3, RMND1, RMND5A, RND1, RNF10, RNF123, RNF13, RNF139, RNF141, RNF167, RNF2, RNF24, RNF25, RNF32, RNF43, RNF5, RNF8, RNGTT, RNMT, RNPEPL1, ROBO4, ROGDI, ROPN1B, RPA4, RPH3AL, RPL19, RPL39L, RPP25, RPP38, RPRD2, RPS6KA3, RRAGC, RRAGD, RRH, RRP7A, RSAD1, RSU1, RTCA, RTEL1, RTF1, RTL8C, RUFY1, RUSF1, RXRG, S100A10, S100A13, S100A2, S100B, S100G, S1PR2, SALL2, SAMM50, SAP18, SARM1, SATB2, SAXO6, SBSPON, SCAF8, SCAMP4, SCGB2A2, SCN1A, SCNN1A, SCNN1D, SCRIB, SCUBE2, SCUBE3, SCYL3, SDCBP, SDF4, SDHD, SDR39U1, SEC13, SEC16A, SEC31A, SEC61A2, SEC61B, SEC61G, SEC63, SECISBP2, SELENBP1, SEMA3F, SEMA4F, SERF1A, SERPINA10, SERPINA5, SERPINA6, SERPINB4, SERPINE1, SERPINH1, SERPINI1, SERTAD2, SERTAD3, SETD1B, SF1, SF3A2, SF3B5, SFI1, SGF29, SGSM2, SH3BGR, SH3BGRL, SH3BGRL3, SH3BP1, SH3BP2, SH3BP4, SH3GLB2, SHARPIN, SHC2, SHCBP1, SHISAL1, SHLD2, SHMT2, SHQ1, SHROOM2, SIDT1, SIGIRR, SIK1, SIPA1L3, SIRT1, SIRT3, SIVA1, SKAP1, SKP1, SLC10A3, SLC11A1, SLC12A2, SLC16A1, SLC16A6, SLC16A8, SLC17A2, SLC19A1, SLC19A2, SLC19A3, SLC1A3, SLC1A4, SLC22A17, SLC25A10, SLC25A13, SLC25A37, SLC25A5, SLC27A2, SLC29A3, SLC2A3, SLC2A4RG, SLC30A10, SLC35A3, SLC37A1, SLC39A14, SLC39A2, SLC39A6, SLC43A3, SLC44A4, SLC4A1AP, SLC4A8, SLC67A1, SLC6A8, SLC7A10, SLC7A5, SLC7A6, SLC7A8, SLC7A9, SLC9A6, SLF2, SLTM, SMAP1, SMARCC2, SMARCD2, SMARCE1, SMC2, SMC6, SMCO4, SMG6, SMN1, SMOX, SMPD3, SNAP23, SNAP91, SNAPC1, SNAPC2, SNAPC3, SND1, SNED1, SNRNP25, SNRNP70, SNRPN, SNX3, SOX13, SP110, SP4, SPAG1, SPAG7, SPAG9, SPATA2, SPATA20, SPCS1, SPDEF, SPDL1, SPG11, SPINT1, SPINT2, SPP1, SPP2, SPPL2B, SPR, SPRED2, SPRING1, SPSB1, SPSB3, SPTAN1, SRD5A3, SREBF1, SREK1, SRGAP3, SRGN, SRPX, SRRM2, SRSF5, SSB, SSH3, SSNA1, SSR1, SSX1, SSX3, ST13, ST14, ST3GAL1, ST3GAL6, ST6GALNAC2, ST8SIA1, STAG2, STARD13, STARD5, STAU2, STC2, STEAP1B, STK16, STK32B, STK39, STMN1, STMN2, STON1, STRA6, STUB1, STX12, STXBP2, SUCLG2, SUCO, SULT1A1, SULT1A2, SULT2B1, SULT4A1, SUMO1, SUOX, SUPT6H, SURF1, SURF2, SUSD4, SYBU, SYCP2, SYNC, SYNE1, SYNGR2, SYNRG, SYP, SYT1, SYT17, TACR2, TAF10, TANK, TAPBP, TARBP2, TARS1, TAX1BP1, TBC1D1, TBC1D10B, TBC1D22A, TBC1D9, TBPL1, TBX19, TBX3, TCEAL1, TCEAL4, TCHH, TCIM, TCL1A, TCL1B, TCP11L1, TCTN1, TDO2, TDP2, TELO2, TERT, TESMIN, TEX10, TFAP2A, TFAP2B, TFF1, TFF3, TFPI2, TGDS, TGFB3, TGFBI, TGOLN2, THAP7, THEMIS2, THOC5, THOC6, THTPA, TIGAR, TJP3, TKFC, TKT, TLCD3A, TLE2, TLE3, TLE5, TLR1, TM7SF2, TMBIM4, TMC5, TMEM115, TMEM123, TMEM144, TMEM158, TMEM160, TMEM268, TMEM38B, TMEM43, TMEM45A, TMEM47, TMEM51, TMEM62, TMEM87A, TMEM94, TMEM9B, TNFRSF10B, TNFRSF1A, TNFSF10, TNFSF13, TNK2, TNNC2, TNS2, TOB1, TOM1, TOM1L1, TOM1L2, TOMM70, TOP6BL, TOR1AIP1, TOR3A, TOX3, TP53, TP53BP1, TP53I11, TPBG, TPCN1, TPD52, TPD52L2, TPGS2, TPI1, TPM2, TPO, TPSAB1, TPSB2, TPST1, TRAF4, TRAF5, TRAF6, TRAPPC13, TRAPPC6A, TRDMT1, TREM1, TRIB1, TRIL, TRIM2, TRIM28, TRIM34, TRIM37, TRIM8, TRMT11, TRMT1L, TRMT2B, TRNAU1AP, TRPS1, TSLIG3A, TSN, TSPAN1, TSPAN13, TSPAN14, TSPAN15, TSPAN4, TSPO, TSPOAP1, TSPYL2, TTC19, TTC3, TTC39A, TTC4, TTC9, TTI1, TTLL4, TUBB2A, TUBB2B, TUBB6, TULP4, TWF2, TWSG1, TXLNG, TXNRD3, TYK2, TYW2, UBE2E3, UBE2L6, UBE3A, UBE3B, UBR7, UBTF, UCHL1, UCHL3, UCP2, UGCG, UGP2, UGT2A3, ULBP2, ULK1, UPF3B, UPP1, UQCRH, UQCRQ, URB1, UROS, USP10, USP39, USP6NL, UTP11, UTP25, UXS1, VAC14, VAMP1, VAMP2, VAMP3, VAMP7, VAV3, VDAC3, VEGFA, VEZF1, VGLL4, VILL, VIM, VIPR1, VKORC1, VLDLR, VNN1, VPS13B, VPS28, VPS37C, VPS39, VPS52, VRK3, VSIG4, WBP1L, WDHD1, WDR12, WDR3, WDR44, WDR55, WDR6, WDR70, WDR73, WDR82, WFDC1, WFS1, WHRN, WNT4, WWP1, WWTR1, XBP1, XPNPEP1, XPOT, XRCC6, XYLT1, YARS1, YBX1, YBX3, YEATS2, YJU2B, YLPM1, YME1L1, YWHAQ, ZAP70, ZBTB22, ZBTB3, ZC2HC1A, ZC3H4, ZCCHC24, ZDHHC11, ZDHHC17, ZFAND5, ZIC1, ZKSCAN5, ZMIZ1, ZMIZ2, ZMYM3, ZMYND10, ZMYND11, ZNF107, ZNF20, ZNF217, ZNF276, ZNF302, ZNF324, ZNF334, ZNF34, ZNF35, ZNF428, ZNF443, ZNF446, ZNF500, ZNF512B, ZNF516, ZNF552, ZNF580, ZNF587, ZNF589, ZNF606, ZNF609, ZNF623, ZNF629, ZNF639, ZNF652, ZNF668, ZNF669, ZNF688, ZNF692, ZNF747, ZNF783, ZPR1, ZSCAN16, ZSCAN32
